Paper: PMC7496796
Source: Rummagene, which extracts columns of genes from supplementary tables. Genes are given as human symbols even where the study used another organism, and not in the table's order.

Column: HUMU-41-1365-s002.docx-0-Gene_Symbol
Caption: Supplementary information  Click here for additional data file
Genes (207): SERPINA1, SLC12A6, GLDC, BBS1, ACADM, KCNJ11, ERCC8, TGM1, ERCC6, HBA1, GALK1, CBS, NEB, RS1, ALDOB, ALPL, SGSH, CYP21A2, USH1C, OCRL, MLC1, NPC2, LAMC2, CLN8, CLN6, TTPA, GLB1, LAMB3, LIPA, PEX2, RAPSN, TMEM216, MYO7A, DOK7, MECP2, TH, IL2RG, ARSA, BBS10, MMAA, GLA, GRHPR, MESP2, EVC2, HEXB, MMACHC, BBS12, ELP1, DLD, HLCS, MEFV, HSD17B4, XPC, DHDDS, SGCD, FAH, VPS13B, IDS, HPS3, STAR, GNPTG, GBA1, ALG6, SLC7A7, OTC, CTNS, CYP27A1, GCDH, ALMS1, UBE3A, FANCA, UGT1A1, DMD, ATM, SLC22A5, HGSNAT, CLN3, PROP1, PMM2, COL4A4, WAS, POMGNT1, BBS2, TCIRG1, BLM, DYSF, BCKDHB, PHGDH, ATP7A, FKRP, ACADS, EVC, PEX6, MAN2B1, CFTR, HBB, LAMA2, CTSK, CPS1, NPC1, SACS, TAT, CDH23, ACADVL, CHRNE, HYLS1, ETHE1, PAH, GNE, MTTP, SLC25A13, ZFYVE26, SMN1, AGL, MKS1, BCS1L, SUMF1, GAA, ADA, DPYD, LAMA3, MCOLN1, DHCR7, ATP7B, PTS, PCCB, PEX12, PC, HADHA, ASS1, AIRE, CPT1A, ARG1, SGCG, NAGLU, G6PC1, NR0B1, CLRN1, XPA, CYP11B1, MPL, ADAMTS2, SLC25A15, SLC26A4, EIF2B5, BCKDHA, CPT2, FMR1, NPHP1, CLN5, MMAB, PCDH15, GJB2, SLC17A5, LRPPRC, ABCC8, RTEL1, MTM1, CAPN3, AGA, COL4A3, PEX1, TPP1, BTD, ABCD1, IDUA, G6PD, USH2A, OPA3, NPHS2, PKHD1, HEXA, PEX10, NBN, PPT1, MPI, SLC35A3, DCLRE1C, IVD, MMUT, ASL, GNPTAB, GALC, SGCA, COL4A5, ASPA, HMGCL, FKTN, DBT, PEX7, SMPD1, NPHS1, ALDH3A2, PCCA, GALT, CYBB, AGXT, AMT, CYP1B1, BTK, FANCC, FH, HOGA1, SLC26A2, SLC37A4, SGCB, POLG

Column: HUMU-41-1365-s002.docx-1-Gene_Symbol
Caption: Supplementary information  Click here for additional data file
Genes (9): SEPSECS, TRAPPC11, PUS1, MED17, COL27A1, SAMD9, UPB1, HPD, CEP19
